Paper: PMC9643485
Gene lists read by software from the paper's tables and supplementary files (Rummagene). Names were converted to human gene symbols, whatever the organism studied; row order is not kept.

Column: main.nxml--Primer_name
Caption: internal reference (β-actin) and target genes were completed by TaKaRa Bioengineering Co., ltd., and **Table 1**  The sequence of primer in qRT-PCRSTEAP1CDH1CDH2VIMSNAILSLUGTWISTACTB
Genes (8): ACTB, CDH1, CDH2, SNAI1, SNAI2, STEAP1, TWIST1, VIM
